Gene lists read by software from the paper's tables and supplementary files (Rummagene). Names were converted to human gene symbols, whatever the organism studied; row order is not kept.

Genes (941): PAFAH1B1, COL5A1, PFKFB3, CACNG4, SAT2, PDE7B, ITGB4, PDE4A, P4HA1, TAOK2, FAS, CLTA, KDR, DHODH, CHST11, ADORA2A, CD63, CDKN1B, RPS20, UGCG, JAK3, PRXL2B, AKR1C1, RRAGA, B4GALT3, GCLM, RASGRF1, FLNC, CAMK2G, RBX1, HEXA, FZD1, PLD2, ZMPSTE24, EGLN1, RAPGEF2, DPM1, ALDH5A1, ADSL, FLNA, SLC19A1, PIGT, ALG5, IL1R1, POLD2, SMPD4, VAMP8, AGPAT4, CACNA1S, IL1A, ST6GALNAC5, ITGB1, ALG12, VEGFC, MYL9, PXMP4, XYLT2, NADSYN1, CD68, PHGDH, NR4A1, DNMT1, ALDOC, LAMC2, TDO2, TK1, ENTPD2, AP1S3, GNPTG, LIPE, GCNT2, SLC4A2, CPT1A, ACSL3, DHFR, TCN2, ASNS, PGD, AOX1, HK1, ANGPT1, ITGA9, APOC3, CDC37, PCCA, PTEN, SMS, FDPS, CA9, PDHX, MFNG, NR1H3, MCL1, RPL11, ATP6V0E1, ENO2, ACSL1, NME3, STMN1, ELOVL3, MRPS18C, NGFR, ITGA6, PXMP2, ITGA4, BRCA1, MRPL32, GRHPR, MKNK2, ACSM5, CTSS, WNT4, PERP, ARRB1, BTD, PDGFB, POLR2G, CCNE2, CDIPT, B3GALNT1, ERCC2, CTSZ, GPD2, RAC2, PSAP, SLC8A1, NADK, LAMP3, RPS6KA2, CYBB, SLC52A3, MEF2C, PRKG2, RAF1, FGFR1, LAMP2, RAC1, MVD, IPMK, PLAAT3, DHFR2, GNAS, POLR2L, MAOA, ACE2, LAMC1, MED13L, CASP9, BCAT1, PTGS2, ITPA, RRAGB, PIGV, EFNA1, HTR7, COL18A1, HADHB, TXNRD2, RAPGEF5, MRPL15, CAB39L, KCNE3, ELOVL4, PYCR3, IFNGR2, SCARB1, ADRA1D, SEPHS1, MAOB, AQP1, ABCA2, ETHE1, USE1, DUSP3, AKR1C3, GALE, TNC, ALG2, HSD17B10, ST6GAL1, ACADVL, OXTR, SAT1, EREG, NFS1, GTF2F2, NDUFA12, PIGS, FGF2, PFKP, KCNJ10, ATP1B1, RAB8A, UAP1L1, MRPL27, SFN, PTGES, CYP27A1, ITGAV, PDGFD, CYP24A1, HSP90B1, LPCAT4, TP53I3, GALNT14, ELAVL1, ITGA3, SUMF1, PTGER3, CKMT1A, GALNT3, ST6GALNAC6, MED16, RHEB, PLA2G15, GSTA4, F2R, FZD2, CAMK2B, SLC3A2, WNT6, HSD17B2, AKT1S1, AK1, FGF5, LSS, CCNA2, POLR3B, ACAT1, ADORA2B, LFNG, FTL, PYCR1, EPHA2, CYP2S1, TAOK3, LPAR5, GALNS, NQO1, TCF7, POGLUT1, SCD5, HS3ST1, ST3GAL2, CEPT1, ESR1, PEX19, CACNA1C, IPPK, CCND2, GDA, UST, MMAB, ORAI2, FGFR2, PRKCE, MAPK12, COL6A1, SORBS1, TIGAR, PDE5A, CDKN1A, ATP2B1, MAPK13, INPPL1, PLCG2, GPI, FLOT2, FUCA2, TNF, LPIN3, PDE6G, DGKD, PKN3, CA3, GALNT12, POLD4, CSF3, PDE3A, SLC1A1, EXT1, ARSA, WNT11, FUCA1, COL7A1, POFUT1, FOXO4, ABAT, ITGA5, NDST1, HBEGF, RPS27L, AHCYL2, PSMD3, PLTP, ADCY6, NDUFB11, LHPP, MDH1, MAPK7, PNPLA3, CCNB3, FUT1, ALG14, FAHD1, ITGB7, RRM1, FYN, MIF, NRG1, NDUFA13, EGLN2, BBC3, MYLK, TBC1D1, PTPRF, ALDOA, GADD45B, GANAB, DOLK, EDN1, LDLR, PTAFR, RBKS, COL13A1, PDGFC, PHPT1, FH, RASGRP3, NFKB2, P4HA3, CYB5R3, ITPKB, GSR, LPAR1, SOD1, NT5C2, LAPTM5, PKM, SIAH1, CDK4, FZD5, HMGCS1, AP1M1, RIMS2, LAMA5, PLOD2, ALG1, PPP3CC, PRKG1, MITF, NPR2, GBE1, PPP1CA, SESN2, PIGQ, CNGA1, TRPM4, CBR3, SLC1A5, RPS9, PIP4K2A, FUT2, MAP2K3, DPYD, IL1R2, THEM4, CLTCL1, LAMP1, BCAT2, NPC1, C2orf15, PIGW, CDS1, CD82, MCOLN1, ST3GAL4, BAX, BCL2L1, GLB1, LAMA1, MAT2A, UROD, DDOST, IL1B, ALPP, POLR1H, FGFR3, TRPV6, CREB3L1, GTSE1, MAPK8IP2, PLA2G4C, RPL3L, NAGA, RASA3, FASN, MAPK10, IMPA2, HAAO, B4GALT7, PPP2R3A, RASSF5, DUSP10, AUH, PSMC3, MGAT4B, PSMD1, NTPCR, PSMB8, LYPLA2, ALOX15B, XDH, PDXP, DUOXA2, AASS, KITLG, KCNJ15, HSD11B1, BPNT2, PPP1R3C, MVK, TNXB, ELOVL7, DPP4, ABCC2, PSMC5, CCND1, LAPTM4A, MME, TP73, NPR1, ATF2, GPAM, CHST10, BID, RPS10, CTSO, GNA11, NSD2, NMNAT2, INSR, DGAT2, CAT, PRLR, PLOD1, PRKAR2B, MBOAT7, ENPP2, NDUFA6, THBS3, MSMO1, PPIF, CD14, PSMD6, REV3L, TRAK2, STEAP3, STT3A, MMP9, ALDH3A1, INPP5K, LPAR2, ABCC4, PPM1D, DUOX2, ECHS1, STIM1, PFAS, PDIA4, PAK3, MCEE, GXYLT2, GCNT1, SMPD1, NOTCH1, TGFA, STK3, CS, DEGS1, STX2, GNS, LYN, OLR1, SERPINB5, POFUT2, TXNRD1, TCF7L1, TF, MPI, EPHX1, ADRB2, CSF1R, GSTM3, MAP2K6, HSD11B2, UPRT, TYMS, METTL6, PHLPP2, YWHAQ, POMT1, SREBF1, MMP2, NTF3, ELK1, MTHFD2L, HSPA5, NAGLU, RPL5, FTMT, AP1S2, TPP1, MRPL20, GFPT2, MYLK4, MAPK8IP3, POLE3, ACACB, RPN1, LAMA3, WNT5B, DTYMK, GLA, HMOX1, PHLPP1, LAMB1, ALAD, IL6, SCD, PI4KB, ATP5MC2, PFKL, MAN1B1, PIK3R3, MRPL28, CYP7B1, CYB5R2, G6PD, ATP6V1C1, RASGRP2, SCARB2, SETD1B, COXFA4, SYNJ2, RPL15, GNA12, ATP6V0E2, MED4, RGL2, GALM, SLC12A7, LPAR4, CA2, GALNT10, PGM1, PRKACA, DMBT1, B3GNT3, COQ2, LPCAT2, SGK1, PRDX5, ECHDC1, GNAO1, FZD7, SRM, PPOX, SPHK1, MAN2C1, ALPG, ACTG1, GSTM4, PGAM2, POLR2E, FZD8, RRM2, BCL2L11, ECH1, CA12, KYAT1, CAMK4, RGS2, THRA, HS2ST1, PNPLA2, COL1A2, EZR, RETSAT, MOCS1, MC1R, PIGK, PGAM1, TACR1, CHKA, RPS5, SPHK2, ITGA2, CTSA, ADCY7, P4HA2, PON2, RALA, AMACR, HMGCR, NCK2, SLC46A1, TPCN2, TFRC, SGPP2, PAX8, CAMKK1, CHSY1, ASGR1, NMNAT3, VNN2, ABCG2, KCNJ2, BCKDHB, CERK, DUSP6, DGKA, PSMB1, BDNF, TAF9B, PHYH, AP1M2, EFNA5, LDHD, IFNGR1, POLR3C, MUC7, AKR1B1, PRCP, PRKCD, IDI1, POLE, SOD2, GBA1, AK5, P2RX6, RPS6KA1, WNT10B, PIK3CD, TPI1, PRIM1, RAPGEF4, INPP5D, CBLC, SNAP25, GAPDH, COL17A1, PPP2CA, AKR1A1, PSTK, PDK1, GSTM2, ENTPD3, SIRT1, PFKFB4, RPLP2, POLR1F, COX5A, CH25H, COL9A2, UGT1A6, CDA, ATP6V1F, NAGS, TTF1, GUCY1A2, B3GLCT, CLCA2, CHST14, GPX4, ALOX5, RPTOR, GCNT3, WNT2B, ABL1, G6PC3, MRAS, CPOX, DUSP4, HPRT1, PRKCA, PEX10, CYP26B1, IRS1, SULT2B1, PSMD2, PTGFR, CHST12, ITGA7, ACADS, MGLL, ACTB, IDI2, COL9A3, COX11, CCNE1, GYS1, PLD3, DHRS3, CYP1A1, TYMP, HSPA1L, ACER3, PSMB9, SGSH, DGKG, CYP27B1, SDR16C5, QPRT, TLR4, PPP2R2C, PAPSS2, ACSS2, TBXAS1, NME4, CHPT1, GPAT4, PPARG, FKBP5, COL1A1, GALK1, ENPP1, KCNMA1, PDGFRB, THBS2, FDFT1, COL6A2, POLD1, PLCG1, VEGFB, PEX3, DHCR24, HPSE, PGK1, MRPL14, PTDSS2, SOAT1, ACAA2, HSPA1A, GPX3, PFKFB2, GALNT6, MRPS16, CMPK2, LAPTM4B, AADAT, CA8, RAB3D, TPK1, PAK6, NTF4, GNA15, KYNU, PTPRR, AP4M1, NGF, CANX, FAU, IL4R, MAPK11, LTC4S, ST6GALNAC1, SHMT1, HDAC1, RPL27A, DDB2, DGKH, POLR3H, APIP, TIMP1, CYP2J2, ACER2, KSR1, SLC25A5, OCRL, GTF2IRD1, XYLT1, COX6B2, AGA, GUSB, WNT3A, CRAT, ITGB8, NDUFA11, ST3GAL5, CHST3, TGFB2, MAP3K12, CTSF, RIN1, STS, GSTO2, COQ7, RPS14, MGST3, IGFBP3, MTR, GGT7, DUSP5, FTH1, CACNG7, PSMD4, DECR2, TBXA2R, NFATC2, MGAT1, SOCS2, MED24, FGF13, VNN1, NDUFB2, EXOC7, DHCR7, TRPC1, MDM2, POLR3D, HACD1, MOGS, RPN2, PTGS1, UROS, DUSP7, LPIN2, FUT3, AGPS, GMPPB, IDH2, B4GALNT1, PI4KA, PLPP1, RASSF1, WNT9A, MRI1, ICMT, EEF2, MAN2B2, MGAT4A, IFNAR2, C8orf44-SGK3, HDAC3, PNMT, ADRB1, CHPF2, ATP5MG, PSAT1, DERA, A4GALT, MYC, WNT7A, PDGFA, SQLE, CACNA2D3, NT5E, ITPKC, FECH, GNG11, COL5A2, POLE4, RGL1, KCNN4, SLCO1B3, LAMB3, PIGX, ACO1, TAF6L, C1GALT1C1, COXFA4L2, SEPHS2, SLC16A2, HAGH, LIPG, GGH, ACAT2, B4GALT1, ADI1, TG, P2RX7, EXTL2, DGAT1, SETD1A, WNT5A, ARNT, AGPAT2, MGAT5B, COMT, SMOX, COL3A1, HS3ST3A1, SPTLC3, CYP1B1, PPP2R5A, SIN3A, GGA2, ITGB6, SARDH, ATP6V0A2, PLPP2, CSGALNACT1, CHST2, ATP6V0D1, GTF2F1, TAF6, GPAT2, GGCX, PPP1CC, GTF2H1, POLA2, ADRA1B, NNMT, TAF11, PAK1, CTH, CCNG1, CYP2U1, TAF7L, LAMA2, ACSL5, PTK2B, GNAI2, CSF1, COQ3, PHKG2, PSMC4, RPL22, GNG4, SNAP29, ALDH1A3, LPIN1, IL7R, SLC27A2, CPT1C, HS3ST3B1, KL, MAP3K8, MRPS11, NDUFB6
Column: 41598_2017_19010_MOESM15_ESM.xlsx-LN2_vs_LN3-Unnamed_234
Caption: and interactions with the extracellular matrix (ECM) than ZsG cells (Supplementary Tables 7A and **7B**)  Supplementary table 7B

Genes (583): TBXAS1, SH3KBP1, INHBB, RAF1, IL11, HSP90B1, SRP14, VEGFB, PRKACA, RPL27A, CYBB, CXCL1, CDIPT, FOSL2, PAK1, HDAC1, PRKCD, COL3A1, CX3CL1, ACACB, IFIH1, MED24, MARCKS, IL20, PLPP2, TLR4, PPP2CA, IL18, SDC2, LAMA1, LIFR, NFYB, CREB3L1, NRCAM, HERC3, ATG3, PRKG1, RAB11FIP4, PARD6B, ITGA5, TUBA1C, BCL2L1, DLG1, POLR3C, MMP9, NFKBIE, LIMK2, JAM3, CALR, LDLR, IL13RA2, SH3GL3, PIK3R3, F2R, CDK4, CTSS, ITGB6, VCAN, POLR3H, TNC, LAMB3, FAU, PLA2R1, EDAR, ITPKB, IL4R, CCN2, MRC2, KDR, FZD8, ICAM1, PI4KA, PTEN, TEC, ACSL1, RPS5, STAM, KEAP1, IRF1, FGFR3, SPRY1, CSF1R, COL5A1, HSPA5, RPS14, SH3BP2, MRPS11, STIM1, SAE1, CD81, PIM1, RAC1, SIRPA, NVL, PPIL2, SEC11A, HSPA1A, IL17RB, IL1B, NGF, ITGB8, INHBE, LTB, IL6ST, ITGA9, EDN1, THBD, HSPA1L, CNTF, CCL28, ADRB2, COL6A2, ITPKC, ATP6V0E2, IMPA2, NCF1, HLA-DQB1, GRK2, PFKFB2, PLCG2, UBE2C, VEGFC, BID, C2, OCLN, RHOBTB1, CD86, FZD5, F8, SEC61G, COL1A2, AIM2, PATJ, G6PC3, TNXB, RPS20, CLDN4, NLGN2, PRPF19, UBE2R2, CXCL2, TUBB3, PTGS1, MITF, CD33, IRF5, TNFSF15, IQSEC1, PPP2R2C, TNFRSF18, THBS2, BIRC5, RAPGEF4, UBE2L3, CDC20, AXIN2, PRKG2, GLI2, ITGA2, PPP1CA, GRK5, PPARG, COL1A1, HLA-DMA, TUBB2B, INPP5K, ITGA4, ATP6V0D1, CDH2, ARHGAP35, ANAPC11, PAK3, CD40, ITGB2, CDH3, SMAP2, UBE2D4, CLTA, SLC16A2, MYLK, TCF7, CSNK1D, DGKG, ACSL3, DKC1, TLN2, FLT3LG, ERBIN, CAMK4, PRLR, ANAPC13, PLA2G4C, PDGFB, HLA-E, CSF3, ULBP2, RHEB, PIP4K2A, FZD2, ADRB1, DNM1, HLA-C, ARRB1, UBE2E3, RPL22, FZD7, ACTB, SCARB1, PIAS2, LAMA3, CFH, ARPC3, SPRY4, CISH, LAMB1, RPL11, CXCL10, WNT5B, IL24, KLHL13, WNT4, C2orf15, AGRN, PPP1CC, CNTN1, LAMA2, HDAC3, NTNG2, NEDD4L, NOP56, ATP6V1F, ITGA7, SDC4, RASSF5, WNT7A, PLAT, VAMP8, THY1, ATP1B1, SEC61B, MAPK12, CD9, INPPL1, VCAM1, SEC61A1, ATF2, MRPL32, SDC3, TFPI, YWHAQ, HLA-DRA, PTPRF, TNFSF13B, TNFRSF1B, NXT2, COL6A1, TAB3, L1CAM, HLA-A, IL22RA1, IRAK3, PLD2, RNF125, TEAD2, NLRP3, SYNJ2, TGFB2, WNT10B, PYCARD, ESR1, PDIA3, PFKP, LAMC1, LAMC2, DGKD, CIITA, CCR10, ITGB7, CAPN1, CCND1, NGFR, STK3, FBXO2, JAM2, MYL9, SPRED3, CPT1C, SERPING1, RASGRP3, POLR3B, C3AR1, RET, PVR, FOLR1, PLEKHO2, ICAM2, NCK2, CCL20, MAPK13, C1S, CD46, PLAUR, TNFRSF9, DGKH, CLTCL1, DDB2, MRPS18C, LAMP1, WNT5A, FZD1, RPP40, TICAM1, SPHK2, MSR1, SPCS2, TUBB4B, GNG11, PREX1, CASP9, TNFRSF10A, IL7R, RPP25, RPL3L, MRPL20, P2RY1, MED13L, CCND2, GUCY1A2, IFNGR1, SPHK1, IL23A, SMAD6, DDX3X, BAX, GADD45B, MARCKSL1, LAMA5, NOP58, MRPL15, WWP2, GNG4, PTK2B, FGFR2, CSF1, TRIP6, POLR2L, MAP3K8, CFI, NCAM1, POLR2E, HLA-DOB, CD59, PTGS2, CD74, TUBA1A, SKP1, SELPLG, ITGAV, RILP, CDH1, MRPL28, MYC, TNFRSF6B, FZR1, ITGA3, RPLP2, RASGRP2, ACTG1, UBR5, IL1A, TCF7L1, NOTCH1, ATP6V0E1, PLCG1, MMP2, CASP1, MRPL14, LAMP2, AMPH, TRIM37, MED16, SNF8, ALCAM, IPPK, GNAI2, FOSB, TUBA1B, CXCL16, NCF2, IL1R1, POLR3D, CPT1A, RASSF1, MAP2K3, PROS1, ARHGEF12, PRKAR2B, CLDN1, PDGFRB, SPRED2, SOCS2, CTNND1, CHMP4C, C1R, AP2A2, SPRY2, DNM3, TBXA2R, CUL1, TBKBP1, MAVS, TREX1, AP2S1, IL6, AMOT, BCL3, RAB11FIP3, CHMP2A, FYN, TREM2, SDC1, TP73, TUBB, MYLK4, IFNGR2, WNT2B, SEC11C, IL21R, NFATC2, CD14, ARAP2, DYNC2H1, ANAPC5, ITGB4, CORO1A, ATP6V1C1, THBS3, ACVR2B, CDS1, CADM1, GABARAP, WNT11, MED4, PIK3CD, SQSTM1, RASSF6, CXCL12, CARD11, IL15RA, CDH4, UTP18, KITLG, WNT3A, XRN2, ACSL5, IL12RB2, RAN, EPN2, ASAP3, PPP3CC, LYN, MDM2, MYL2, CARD6, SERPINF2, COL5A2, SIAH1, IFITM1, SIN3A, F12, POP7, PRKCA, CADM3, RPS10, ANAPC2, BPNT2, CBLC, IRS1, PARP1, ID2, INPP5D, MGRN1, JAG1, CFD, RPP30, FAS, MRPL27, PTPN6, AP2M1, DYNC1LI1, SRP9, IL20RB, IL1R2, UBE2N, MICB, IL12A, DGKA, PI4KB, PARD6G, CD72, PRKCE, OCRL, MME, RAPGEF3, RBX1, NFKB2, CLDN16, GNAS, TAP1, EHD3, CXCL3, MAPK10, RAC2, NFYC, ACVR1, CLDN23, SMAD7, BBC3, JAK3, UBE2L6, LLGL1, MAP2K6, ITGA6, OLR1, IL17RA, TNFRSF8, TNF, CCL5, TFRC, NECTIN1, PDCD6IP, F3, TNFRSF19, NEDD4, DAPP1, ITGB1, CAMKK1, PLPP1, HGS, ASAP1, PAK6, BRCA1, AGAP2, TRAF1, RAB31, CR2, CNTNAP1, SNAI2, RIGI, TNFSF10, CD274, WNT6, PDGFA, ATP6V0A2, ADCY6, TNFRSF25, MICA, PDGFC, UBA7, AFP, F11R, IFNAR2, EPN3, THRA, RPL5, UBE2O, MLKL, CD7, CD70, WNT9A, MRPS16, PLAU, NFASC, RPS9, RPS27L, ADCY7, AP2A1, CXCL11, EZR, RPL15, CANX, UTP4, MAPK11
Column: 41598_2017_19010_MOESM15_ESM.xlsx-LN2_vs_LN3-Unnamed_236
Caption: and interactions with the extracellular matrix (ECM) than ZsG cells (Supplementary Tables 7A and **7B**)  Supplementary table 7B

Genes (267): GSTM3, LAMC1, MYC, SMO, WNT5A, GSTM4, PTPN6, PPP1CA, LAMB1, WNT9A, SIN3A, VAC14, PTEN, TWIST1, GSTA4, BIRC5, GSTM2, CYP1B1, HSP90B1, CBLC, RASSF5, CYP1A1, PIM1, ATF2, CCNE1, MCL1, MLH1, WNT5B, LAMA2, KDR, BID, DAPK2, YWHAQ, MMP2, SUFU, MMP16, TGFB2, CREB3L1, CD40, IRS1, PKM, ACTB, MARCKS, EPHX1, RPTOR, PDGFRB, MAPK13, PAK3, KITLG, ITGB7, TNF, SSX1, PIK3R3, ALDH3A1, RAF1, ST14, BRCA2, POLB, GLI3, ZEB2, BAX, DDX3X, ABL1, TNC, RET, MRAS, RUNX2, CDCA5, DNMT1, E2F2, RARB, HMGA2, CD14, GSTO2, HDAC10, CCNE2, LAMA1, HDAC3, HDAC1, PLCG2, IL1R2, TPM3, SDC2, TYMP, WNT2B, FLNA, NFKB2, ESR1, MSH6, ZEB1, PLCG1, TWIST2, IGFBP3, CDKN1B, WNT6, PTGS2, MSH2, MAPK7, WNT4, ETV7, ATF1, VIM, CYP24A1, MITF, SPINT1, RANBP1, PDGFC, FZD8, CEBPA, TCF7L1, STK36, DDX5, PLAT, SIRT1, CDC20, CTBP1, MEF2C, LAMC2, ARNT, PPARG, JUP, RECK, EGLN1, RBX1, MGST3, TCF7, HMOX1, CTTN, PRKCE, CD63, UGT1A6, CDH1, CAMK2B, PDGFD, RALA, KYAT1, IGF2, MAD1L1, STMN1, ZBTB17, CDKN2C, BCL2L1, FLI1, HLA-E, PLAU, CDKN1A, PAK1, CSF1R, LYN, HNRNPK, ITGAV, HLA-C, ELK1, WNT10B, FGF5, GLI2, LDB1, FGFR2, IL6, SDC4, FGF13, CD86, TLR4, PRKCA, PAK6, VEGFC, CCND2, PDGFB, FGF2, CASP9, RAC2, FGFR1, PRKACA, FLT3LG, MAPK10, LAMA3, NOTCH1, HBEGF, EZR, DLG1, RASSF1, DUSP6, FZD5, MAF, FZD1, PDGFA, EYA1, EZH2, FZD7, HOXA11, CDK4, ARHGEF12, TP63, FSCN1, WNT11, ITGA3, MDM2, RBL1, AXIN2, RARA, FZD2, PAX8, TNXB, NSD2, CCNA2, FAS, TRAF1, WNT3A, MAPK12, LAMB3, ITGA2, BCL2L11, ETV5, E2F3, ID2, FLNC, ALDH1A3, HDAC6, FH, ACTG1, ITGA6, JAK3, EWSR1, PIK3CD, MAPK11, PPP1CC, ITGA5, IL6ST, BMP2K, LYL1, HPSE, ASPSCR1, NGFR, ATP6V0D1, EGLN2, ETV4, LUM, DCN, FGFR3, ANK1, BRCA1, PLAUR, GTF2H1, PIAS2, CCNG1, BCR, HOXD10, ZBTB16, HLA-A, SPRY2, SDC1, CCND1, RAC1, BMF, MMP9, EGR3, HSD11B1, SERPINB5, LAMA5, TGFA, CAMK2G, SS18, VEGFB, ITGB1, WNT7A, TIMP3, E2F1
Column: 41598_2017_19010_MOESM15_ESM.xlsx-LN2_vs_LN3-Unnamed_238
Caption: and interactions with the extracellular matrix (ECM) than ZsG cells (Supplementary Tables 7A and **7B**)  Supplementary table 7B

Genes (527): UCHL1, AP2A2, ANAPC2, HSD17B10, CREB3L1, BIRC5, PKN3, GNA15, SRSF6, PSMC5, EEF1D, LAMB1, ITGA3, GRK5, RAF1, SOCS2, MYH9, CACNG4, SOD2, SNRPD1, TAF9B, NFKB2, POLB, BACE1, DNAJC3, E2F3, GNAS, WNT9A, ITGB6, MAPK12, MYL2, MSX2, PLCG2, CCNA2, DNAI1, BMAL1, WNT5A, NFATC2, E2F1, CLTA, EEF1A1, KSR1, CXCL1, RAC1, CDC20, WNT10B, HLA-E, DNAH1, EEF1A2, ADRB1, RANBP1, HAP1, ATF1, MAPK13, MAP2K6, ATP6V1F, NDUFB2, PAK1, DDB2, CFI, CCND1, NDUFA11, CSF1, COL3A1, IFNGR2, ACTG1, WNT2B, ANAPC11, RPA4, HLA-C, CD40, VDR, IL12RB2, NCAM1, DCTN2, KRT18, SIN3A, FLNC, PCNA, ITGA5, WNT5B, SIRT1, TLN2, NCOR2, COX5A, CLDN16, HSPA1L, HDAC3, CXCL2, ENTPD3, FAS, MAF, C3AR1, CCNE1, CTSS, SDC1, HES1, BRIP1, APBB1, ATP5MC2, PTAFR, IFNGR1, C1R, HBEGF, FYN, POLE4, RILP, ANGPT1, PDE7B, NFYC, ATF2, H2AX, PSMC3, LAMC1, IL23A, PRKG1, TNFRSF1B, NRP1, FANCA, NCK2, USP1, PLK3, FLNA, PSMC4, ARHGEF2, PLA2R1, PRKACA, PRNP, ABL1, POLR3C, CACNA1S, POLR2G, ADORA2B, ITGB2, CACNG7, HK1, REV3L, PTPN6, CREM, ICAM1, MAPK11, CXCL3, DLG1, GRK2, APH1B, HNRNPUL1, CAMK2G, EGR3, TP73, TUBA1B, WNT3A, GTF2IRD1, IL1R1, CAPN1, MDM2, ALYREF, GNG4, DDX3X, HSPA5, CLTCL1, PSMD3, HDAC6, MCRS1, IL11, E2F2, RAC2, RMI1, AP2S1, H2AZ2, NDUFB11, TPM3, SRSF1, F2RL1, TUBB4B, SGCB, SERPINB3, NDUFB6, PYCARD, SRSF9, CD14, SPHK2, TRIM21, IL4R, ATF3, MAP2K3, TACR1, TCF7, KPNA2, SOD1, HSPA1A, IL21R, RPS6KA1, IL15RA, BUB1B, TNFSF13B, PLA2G4C, ATP6V0A2, PDGFB, CCNE2, TAF6, RAE1, ATP6V0E1, THOP1, IFIH1, HLA-DRA, CYP27B1, PDIA4, ADCY6, CLOCK, CUL1, MYBL2, RAPGEF3, FAAP24, DOCK1, VCAM1, UNG, PDE4A, SERPINB9, VIM, LAMA5, SERPINB4, FPR2, POLR2L, JAK3, NECTIN1, ITGB1, SRSF3, HLA-DMA, POLE, DNM3, PER3, PDGFA, MAPK10, EMD, RPS6KA2, HDAC1, WNT4, ADORA2A, INSR, IL6, PRKCA, YWHAQ, H2AZ1, THBS2, BNIP3, GPR37, UBE2L6, TAF6L, SPHK1, PSMD6, LAMP2, TPM2, ERN1, NXT2, GNAI2, PMS2, PRKG2, NR1H3, CDKN2C, CDKN1A, TUBA1C, TELO2, PLCG1, SEC61A1, CLDN1, UBE2L3, C2, FZD1, CFD, GNG11, ARHGEF12, OCLN, COL5A2, HCFC2, ITGA9, ITGB7, SLC25A5, ANAPC5, UBE2R2, PTPRZ1, EIF4G1, CAMK4, JUP, MYBL1, SERPING1, MYH14, CASP1, CCL5, ITGA6, VCP, PDGFRB, BID, PTEN, CR2, GATA3, CEBPA, FOSB, TOP3B, COL1A2, MRAS, POLD2, HAT1, BAX, HLA-DQB1, CLK1, POLE3, CASP9, PSMD2, VAC14, MMP9, SCARB1, ARRB1, ACTB, NDUFA13, EME1, GUCY1A2, DNM1, EZR, DSP, COXFA4L2, MYH10, NRF1, PPP3CC, SELPLG, CFH, MME, SERPINB2, COX6B2, RAN, PPP2CA, TRAF1, FZD7, DNAH2, PKM, CAMKK1, COL5A1, CCL20, CALR, BCL2L11, PPARG, CACNA2D3, HLA-DOB, HLA-A, APOE, LYN, DSC2, PPP2R2C, SDC2, TNFRSF10A, FANCC, SERPINB13, CDH1, RSAD2, JAM3, LMNA, HDAC10, TG, SEC61G, ATP6V0D1, PIK3CD, UBB, RORA, CDKN1B, GNA11, NDUFA12, GNA12, OAS3, POLR3B, TGM2, LAMC2, RANBP3, PIK3R3, ERCC1, ITGB4, ITGA2, CLDN4, WNT6, GJA1, F11R, NEDD4, BCL2L1, MYC, CD86, FZD5, MAVS, SLC18A2, LAMB3, BRCA2, HNRNPK, CD74, C1S, LAMA2, PKIA, LTB, SNCA, TLR4, TUBB, PRKCE, SAR1A, PTK2B, PINK1, CDK4, LRRK2, PTGS2, MARCKSL1, CIITA, NDUFA6, LAMA1, IL12A, ALOX5, NFYB, TCF7L1, CSF3, IL7R, ELK1, RIGI, TFAM, PSMD1, OAS1, COL1A1, FZD2, ATP6V0E2, MRC2, AP2M1, GNAO1, TPM4, CLDN23, MLH1, IRF1, DYNC2H1, CPE, CRTC1, NCF2, TAP1, TNFSF10, FZD8, CTTN, CD81, POLR2E, NUCLEOLIN, PPP1CC, ITGA4, CD46, BBC3, NLRP3, CAMK2B, IRS1, NFKBIE, NOTCH1, TICAM1, FPR1, ADCY7, BRCA1, CXCL10, MACROH2A2, FDPS, POLD4, THBS3, SRSF2, LAMA3, ALS2, BDNF, MED8, POLR3H, APOL1, PDE3A, MAOB, DSG2, TUBB2B, TOP3A, SERPINB1, TNF, ITGAV, WNT11, TUBB3, IL1A, CCND2, LAMP1, SEC61B, TUBA1A, CAT, ARPC3, NCF1, SEPTIN6, POLR3D, SLC8A1, PPIF, SKP1, CDH2, SREBF1, TGFB2, HSPA9, PPP1CA, COXFA4, EGR1, UBA7, AP2A1, GAPDH, PKP2, ITGA7, PSMD4, APP, LDLR, CORO1A, CXCL12, IL18, POLD1, ITGB8, KLC3, CACNA1C, MAOA, JAM2, IL1R2, IL1B, PRKCD, ARHGEF26, WNT7A, CBLC, DYNC1LI1, TOMM40, GPS2, CANX, ATP6V1C1, RHOG, SNRPB, IFNAR2, CXADR
Column: 41598_2017_19010_MOESM15_ESM.xlsx-LN2_vs_LN3-Unnamed_240
Caption: and interactions with the extracellular matrix (ECM) than ZsG cells (Supplementary Tables 7A and **7B**)  Supplementary table 7B

Genes (9): OR6C70, SCIN, GABRE, HTR1B, OR52E2, OR56A3, GABRQ, NMUR2, ADORA1
Column: 41598_2017_19010_MOESM14_ESM.xlsx-ZsG_vs_LN1-Unnamed_11
Caption: of each CoGE related to each 8 + 2 hallmarks. See also Supplementary Tables **7A**  Supplementary table 7A

Genes (185): PIP5K1A, PIP5K1C, E2F4, ORAI1, SRF, HDAC2, GTF2F1, DVL3, GAB1, RAB2A, SPRED2, DUSP16, DGKQ, ATP6V1A, MAP2K4, TBL1XR1, TAOK3, DGKA, PPP2R1B, SHC1, ATP6V0D1, LAMB1, VDAC2, ADCY3, HSP90AB1, LRP6, CDKN2C, PFKL, CSNK2A1, NR4A1, SMAD2, AP2B1, PPP2R2A, CTBP2, ELOC, PRKACA, ROCK1, SRD5A1, ANAPC5, MED4, ACVR1B, MAP3K20, TAF12, IRS1, NCOR1, ANGPT1, PAK1, MAPK1, MAP3K5, FADD, INPP5B, BMAL1, FBXO25, MLYCD, PARD3, PIK3C3, GNB2, CSNK1G3, PIKFYVE, RALBP1, EIF4E2, ANAPC2, PHKB, AXIN1, TAF4, PATJ, BUB3, ELAVL1, PPP1CB, WWC1, EGFR, SDC1, ITPR1, CLOCK, INPP5K, MAP3K7, ABL1, CRK, TAB1, PPP2R5A, PPP5C, RASA1, CUL1, ITGA5, CTNNA1, PPARD, SRC, STMN1, MDM2, RAB14, BCL2L1, PFKFB2, GTF2H1, ATP6V1F, PRKD2, STAT3, G6PC3, PDPK1, SP1, ADIPOR2, ORC4, GTF2I, MAPK12, PTEN, MAD2L2, DNM2, PFN1, GNG12, AFDN, DUSP5, ATP6V1B2, GNAI3, PLK2, ANAPC4, RASSF1, GSK3B, TP53I3, LDLR, PIAS3, KAT2A, PHKG2, HTR7, ZIC2, CRTC2, AP2M1, ACSL3, RRAGA, PFKP, CSNK2A2, CSNK1D, CDIPT, DNM1L, CASP3, TBC1D4, EI24, RAB8A, EXOC2, MED27, MAP4K3, RAB10, HK2, PIAS2, TRAF5, DVL1, RXRA, YWHAG, PHKA2, PFN2, MAP3K4, SUFU, SOCS6, FARP2, VEGFB, PTK2B, ME1, NCK2, STRADA, DUSP7, ORC3, ARNT, GTF2A2, BAD, ATP6V0A1, MAPK8, IKBKB, INPP4A, SLC9A1, RAB11B, ARAP3, CYCS, RALA, SIRT1, JAG1, GAPDH, RIGI, SLC2A1, TNFRSF10B, ACADM, LLGL1, MAPKAPK5, COMT, IL4R, PHKA1, NCK1, BIRC5
Column: 41598_2017_19010_MOESM14_ESM.xlsx-ZsG_vs_LN1-Unnamed_41
Caption: of each CoGE related to each 8 + 2 hallmarks. See also Supplementary Tables **7A**  Supplementary table 7A

Genes (143): SRC, RALBP1, MAPK1, MAP3K4, ITPR1, RRAGA, DGKQ, BIRC5, AXIN1, INPP5B, RASA1, LRP6, G6PC3, MAP2K4, SOCS6, CDIPT, SP1, ORC4, NCOR1, CTNNA1, PIK3C3, TAB1, RXRA, PAK1, PDPK1, PIKFYVE, TRAF5, HTR7, ANAPC5, STRADA, NCK2, AFDN, PFN1, MAPK12, PPARD, DUSP7, PFKFB2, PPP1CB, MAPK8, TBL1XR1, ANAPC2, PPP5C, PTEN, EGFR, SLC9A1, ELOC, FARP2, CASP3, JAG1, EXOC7, DVL3, INPP5K, SIRT1, PRKACA, PIP5K1C, PHKB, PHKA1, MAPKAPK5, WWC1, MDM2, ANGPT1, MED4, CSNK1D, DUSP16, NR4A1, CUL1, MAP4K3, IRS1, FBXO25, LLGL1, EIF4E2, SRF, DGKA, ACADM, TBC1D4, SLC2A1, MAP3K20, EXOC2, PARD3, PFN2, HDAC2, PFKL, IKBKB, GAPDH, CTBP2, DNM1L, MAP3K5, GAB1, GSK3B, GNB2, CSNK2A1, PPP2R2A, PPP2R1B, MAD2L2, E2F4, KAT2A, YWHAG, DVL1, ADCY3, RASSF1, PYGB, INPP4A, SMAD2, VEGFB, BAD, HK2, PTK2B, ARNT, ABL1, PTPRF, STMN1, CSNK2A2, RIGI, PRKD2, ANAPC4, ME1, ARAP3, PFKP, CDKN2C, BCL2L1, ACSL3, SHC1, ORC3, STAT3, PLK2, DUSP5, ROCK1, PTPN1, MAP3K7, PIP5K1A, PATJ, PHKG2, MED27, PHKA2, GNG12, BUB3, GNAI3, HSP90AB1, FADD, NCK1, TAOK3, RALA, CRK
Column: 41598_2017_19010_MOESM14_ESM.xlsx-ZsG_vs_LN1-Unnamed_43
Caption: of each CoGE related to each 8 + 2 hallmarks. See also Supplementary Tables **7A**  Supplementary table 7A

Genes (232): POLA2, CTNNBL1, SRC, DGKQ, GLS, TAP1, EGFR, PIK3C3, PLK2, CASP3, DVL1, POLB, DNM1L, GNG12, WBP11, MED4, DDB1, EI24, SNRPF, ALCAM, ABL1, SHC1, SNRNP200, UBE2J2, TP53I3, UBE2D3, UBE2M, TAB1, UBE2O, POLR3C, SSU72, SNRPD2, PLRG1, ABCB7, RAD54L, DPYD, ORC3, SNRNP40, HK2, ABCB6, CUL4A, XPA, EIF4E2, SMG7, CSTF1, CLDN4, SMNDC1, PARD3, FBXW7, SF3B6, POLR3K, PRPF19, ITPR1, PIKFYVE, PFKFB2, SART1, TRAF5, THOC1, GSK3B, G6PC3, ELOC, CUL1, PFKP, MUS81, LLGL1, GNAI3, ANAPC4, CDH3, RPA2, DHX16, ANAPC2, TNFRSF10B, GPX4, SMUG1, UBE4A, MAP2K4, UBE2R2, HDAC2, ORC4, BAD, SNRNP70, MLH1, DDX42, UBE2H, AIM2, HSP90AB1, OGG1, MED27, ERCC6, PRPF40A, MPZL1, CDIPT, CDKN2C, SAP18, FBXO25, PRPF6, MAD2L2, USP39, PCF11, INPP4A, INPP5B, PIAS2, CSNK2A2, NCK1, GSPT1, ADAR, BUB3, UBE2Q1, SRSF4, PPP2R2A, WWC1, ROCK1, BECN1, UBE3C, ZNF274, PPP2R1B, UMPS, ABCB8, SSBP1, UPF2, EFTUD2, RFC1, PHF5A, WWP2, MDM2, GSTO1, PPP2R5A, DGKA, CES2, RNASEH2C, AIFM1, UBE4B, GAPDH, DFFA, ANGPT1, SDC1, ATG16L1, INPP5K, DDX23, DDX46, NXT1, IKBKB, SNRPA, ARNT, STUB1, CTNNA1, NCOR1, MAP3K5, PPIL2, PRPF38B, JAG1, PPIH, ADCY3, DDX5, UBE3B, ATG10, FADD, E2F4, SOCS6, TBC1D4, ACP6, ABCC10, PTK2B, DVL3, MAPK1, HBS1L, TRIP6, RIGI, GAB1, STAT3, ANAPC5, TCERG1, RXRA, CRNKL1, MAPK12, GNB2, POLD2, WDR82, SMAD2, PIK3R4, PGD, ATG13, SIRT1, AXIN1, PIP5K1C, IRS1, PIAS3, BIRC5, PAK1, SLC2A1, CYCS, HNRNPK, MUTYH, PRDM4, ATG3, RASSF1, YWHAG, MAP3K7, KAT2A, POLR3A, RNASEH1, PRKACA, CSNK2A1, PABPC1, CRK, POLE3, NUDT21, CD276, SLC9A1, CSNK1D, RFC2, PATJ, SUGT1, BCL2L1, PIP5K1A, WDR33, NCK2, PDPK1, NHEJ1, GTF2H1, PFKL, UBOX5, NEIL3, XRCC6, SNRPC, PPP1CB, MAPK8, PTPRF, POLR2K, PTEN, POLA1, CCDC12
Column: 41598_2017_19010_MOESM14_ESM.xlsx-ZsG_vs_LN1-Unnamed_45
Caption: of each CoGE related to each 8 + 2 hallmarks. See also Supplementary Tables **7A**  Supplementary table 7A

Genes (136): EXOC2, POLA1, MAPK1, GPI, ME1, PDE6D, STAT3, PPP2R2A, PDE4D, POLR3A, NCK1, NANS, TXNRD2, PPP1CB, DGUOK, RNASEH2C, ORC4, POLR2B, POLR2A, EGFR, DPYD, RPA2, CDKN2C, PGD, POLE3, SRC, PFN1, AXIN1, ACADM, BCL2L1, ORC3, PMM2, PRKACA, GNB2, SHC1, UMPS, CRK, POLR2K, GSK3B, POLR2I, RNASEH1, NT5C3A, PKM, ADSS2, AMPD2, PPAT, BIRC5, XRCC6, HK2, ACSL3, SIRT1, PATJ, ANAPC5, RALA, POLR3C, ADCY3, PRKD2, PPP2R5A, PDPK1, GDA, ANAPC4, POLD2, PARD3, PAK1, NHEJ1, MAD2L2, FARP2, GTF2H1, CTNNA1, DVL3, POLR3K, CUL4A, G6PC3, ITPR1, PMM1, GAB1, NANP, ERCC6, VEGFB, PTEN, BAD, ADK, ANAPC2, RXRA, MPI, POLR1F, DTYMK, ABL1, PFKL, AFDN, ARAP3, PFKP, CPS1, RASA1, E2F4, CUL1, RPIA, GNG12, RFC1, BUB3, RALBP1, SSBP1, RASSF1, XPA, PPARD, FBXO25, GNAI3, CSNK1D, ANGPT1, FPGT, NCK2, PNPT1, STRADA, NME6, MAPK8, LLGL1, SMAD2, IKBKB, EIF4E2, PPP2R1B, GMPPB, RRAGA, RFC2, HTR7, DVL1, YWHAG, MAP2K4, PFN2, HDAC2, MAPK12, POLA2, IRS1, DDB1, MDM2, PLK2, WWC1
Column: 41598_2017_19010_MOESM14_ESM.xlsx-ZsG_vs_LN1-Unnamed_47
Caption: of each CoGE related to each 8 + 2 hallmarks. See also Supplementary Tables **7A**  Supplementary table 7A

Genes (118): SLC31A1, ATP6V1B2, PAK1, PIAS2, GNAI3, DYNC2LI1, ITPR1, PFKFB2, PARD3, EARS2, DCTN5, DVL1, DVL3, CSNK2A1, MYL6B, ADCY3, CPOX, PPARD, FADD, PPP1CB, HK2, COX7A2, GNB2, AFDN, EIF4E2, GSK3B, CSNK2A2, PTPRF, SLC2A1, PPP2R1B, SRC, ITGA5, CSNK1G3, DCTN2, PPP2R5A, EGFR, DTX3L, CDH3, CD276, HCCS, DNM2, VEGFB, GNA13, DYNC1LI1, MAP2K4, TAB1, EXOC2, SPRED2, AP2M1, MAPK12, MAP3K5, IRS1, BAD, CUL1, PPP2R2A, STAT3, PDPK1, MAPK1, RALA, NHERF2, CLDN4, TBL1XR1, PIAS3, LAMB1, DTX4, ABL1, DNM1L, ELOC, TPM2, PRKACA, ATP6V1F, RASA1, ATP6V1A, GNG12, SLC30A1, SUFU, UROD, ATP6V0D1, HTR7, ANGPT1, ZIC2, BCL2L1, IKBKB, MAPK8, CRK, RASSF1, RAB11B, KAT2A, LRP6, SLC9A1, SDC1, PTK2B, MAP3K7, GAB1, APH1A, ROCK1, GAPDH, IL4R, ARNT, RALBP1, CSNK1D, SHC1, MPZL1, CASP3, PFKL, JAG1, TRAF5, DYNLL2, BLVRA, HDAC2, ALCAM, AXIN1, AP2B1, ATP6V0A1, CLCN2, UQCRFS1, SOCS6, CTBP2
Column: 41598_2017_19010_MOESM14_ESM.xlsx-ZsG_vs_LN1-Unnamed_49
Caption: of each CoGE related to each 8 + 2 hallmarks. See also Supplementary Tables **7A**  Supplementary table 7A

Genes (380): AP3S1, SNRPF, FXR2, PTPN1, AP1M1, TPR, RDX, MAPK1, PIAS3, E2F4, DOLPP1, CRNKL1, LMAN1, XRN1, TSPO, NR3C1, EFTUD2, DDX23, GNA13, EIF3D, PAFAH1B3, DNAJA2, CUL4A, KAT2A, MBTPS2, SRSF4, PFKL, NUP85, MRPS16, PPIH, GIT1, PSMC5, PRPF6, RFT1, PIP5K1A, PHKA1, SAP18, ADCY3, PPARD, PIP5K1C, DARS1, TJAP1, EIF3I, RAB11FIP3, TCERG1, ALG8, DDX42, AZI2, PAK1, HTR7, BMAL1, NUP133, STAT3, DDX5, ITGA5, SNRPC, ATP6V0D1, POLR2I, PTK2B, VPS4B, PSMF1, CLDN4, SHC1, PSD3, TRAF5, ALG9, EIF1, ITPR1, SSH3, NCOR1, PARD3, UBE4A, GALNT3, MPZL1, CSNK2A1, PPP2R5A, EEA1, AXIN1, GNG12, RAB11B, RBSN, TJP2, CTNNBL1, KDSR, MED27, DHX16, A4GALT, PLAA, ATP6V1F, UBE4B, GPAA1, CDH3, ACSL3, IL4R, CCDC12, MYL6B, SARS2, PATJ, SRF, PSMD7, CSNK1D, AGAP1, UBE2M, PIGQ, B3GNT2, UBE2R2, CHRNB1, CHMP5, UBE2J2, LDLR, AP2B1, TBL1XR1, CTSZ, MDM2, SOCS6, MAPK8, NCK1, CEPT1, UBE3C, DDOST, SNRNP70, PIAS2, PIGX, HNRNPK, PNPT1, SH3GLB2, HYOU1, COL7A1, RPL28, TBC1D4, PHKB, SLC38A2, IARS2, SDC1, NXT1, NUP107, SPTAN1, RPP30, SNRPA, TRIP6, ATP6V1B2, ANAPC2, PLRG1, PPP2R1B, PHF5A, MEF2D, NUP54, NUP37, CPS1, DROSHA, CHMP6, STX6, SEC24C, MRPL27, PIGG, SPRED2, MYH10, ATP6V0A1, ACADM, EPB41L2, ALG5, HK2, DYNLL2, TNFRSF6B, MRPL9, CASP3, RAB7A, FADD, SNRNP200, POLR3C, MDH1, USP39, EDC3, PPP1CB, PARN, SF3B6, XRN2, EARS2, MAP3K4, B4GALT6, LARS2, PHKG2, PTEN, FARP2, GTF2I, SMAD2, UBOX5, ME1, MAP3K20, AFDN, CD164, MAD2L2, AP4M1, CUL1, HAGH, PRPF40A, THOC7, SRP72, DDX46, PPP2R2A, IKBKB, EXOC4, PKM, AP3B1, B4GALT3, PTPRF, SSX2IP, ARAP2, GAPDH, RIGI, PSMB3, MRPS14, MPHOSPH6, GSK3B, UBE2H, SRPRB, GNAI3, CSNK2A2, RXRA, SUGT1, TARS3, POLR2B, LRP6, DCTN2, UBE3B, POFUT1, SPTLC3, ATP6V1A, PC, DLAT, CRK, EIF2B4, DARS2, PRKCSH, SART1, TNFRSF10B, ROBO1, RPLP1, MED4, ACVR1B, POLR1F, MAP2K4, DNM2, PFKP, STAMBP, PFN1, SEC24D, ORAI1, SP1, DLD, GNB2, ANGPT1, SRC, ANAPC5, PRPF19, DCP2, UPF2, DYNC2LI1, SLC2A1, COMT, PHKA2, NUP214, EGFR, TAB1, GALNT10, M6PR, DIAPH1, WWP2, POLR2A, CNOT2, NUP93, CLOCK, DDB1, LAMB1, DNM1L, MRPS12, DYNC1LI1, VTA1, SSR1, ROCK1, SNRPD2, DVL1, PABPC1, VEGFB, HSP90AB1, LSM1, BAD, GALNT11, SPCS3, CNOT1, UBE2O, VAPA, UBE2Q1, UBE2D3, PRPF38B, ARAP3, EIF4E2, WBP11, ASH1L, CD276, ANAPC4, POLR3A, NUDT16L1, SEC61A1, THOC1, RPP38, BCL2L1, SPTLC1, LMAN2, ABL1, RASA1, SMAP1, EXOSC10, PRKACA, EXOC3, PSMB8, PSMA7, CARS1, NUP35, JAG1, PFN2, SLC9A1, CTSH, CTNNA1, MAP3K7, SUMO1, EIF2B1, PIKFYVE, DCTN5, SEH1L, ELOC, PSMD3, B3GNT3, BRK1, MAPK12, AMFR, ARNT, GGA1, EPHB4, VDAC2, SLC4A2, SNRNP40, CERS2, MRPL1, VPS28, HDAC2, SPCS1, SMNDC1, NFE2L2, PDPK1, ALCAM, LLGL1, MAP3K5, RPS11, AP3M2, AP2M1, DERL1, ACAT2, CTBP2, PPIL2, GAB1, IRS1, POLR2K, SSR2, NSFL1C, EPN2, NCK2, GLS, CARS2, PRDM4, FBXW7, POLR3K, PSMB7, PLXNA1, STUB1, DNAJC10, DVL3, ZNF274, SH3GLB1, PFKFB2
Column: 41598_2017_19010_MOESM14_ESM.xlsx-ZsG_vs_LN1-Unnamed_51
Caption: of each CoGE related to each 8 + 2 hallmarks. See also Supplementary Tables **7A**  Supplementary table 7A

Paper: PMC5792437 (part 43 of 66)
